Paper: PMC3085440
Source: Rummagene, which extracts columns of genes from supplementary tables. Genes are given as human symbols even where the study used another organism, and not in the table's order.

Column: 474632.f1.xlsx-Supplemental_Table_5-Unnamed_1
Caption: Supplemental Table 1 - List of 18 drugs analyzed in this study.Supplemental Table 2 - List of lung cancer cell lines with either SNP 6.0 copy number, miRNA expression, or IC50 response.Supplemental Table 3 - Summary of copy number alteration comparisons for all miRNAs across all drugs.Supplemental Table 4 - miRNAs significantly differentially expressed across 18 drugs.Supplemental Table 5 - mRNA targets found by TargetScan and TargetSpy for the four identified miRNAs  Click here for additional data file
Genes (558): KLF17 TMEM87B NRSN2 MBD2 NCF2 SIGLEC1 ZNF791 MINDY3 NAP1L1 RCBTB1 ZRANB3 GCLM MTCP1 SMIM15 PTPN22 CYB5B SAMD13 MED21 KPNA1 TRIM24 ANGPTL3 GRIK2 LMOD3 CHL1 CNTD1 RAB13 ANKRD36B DYNC1I1 EXOC8 MID1IP1 KCNAB1 NEK5 CYP11B1 CPED1 SH2D4B WDR33 PSG9 EDNRA PAN3 DAZ1 PLSCR2 ZSWIM1 CD5 ZNF518B OPRK1 EPHA7 PRKCA SLC45A2 SHKBP1 CGGBP1 ZMAT3 KDM3B DCTD MIB1 ERG28 MAGEB3 TOMM20 FRMD3 ITIH5 MAP3K7CL MTCH2 RLF LNX2 CCT6A BTC ATP2B1 FZD3 ZNF260 HTRA1 DYNC1LI2 MFSD1 ADAT1 ST6GAL1 PCDH9 LCA5 IFIT5 VNN1 FUCA1 RGS9BP VTA1 HUNK PSG3 GAR1 CRNKL1 CEP57L1 HNMT BIRC6 ABTB3 RICTOR DUSP19 ZNF540 CCL5 ARSJ ELAC1 SLAIN1 C19orf12 LY75 SERAC1 ZSWIM7 RPL7L1 FANCF PBRM1 COL4A6 ITCH PRH2 C1orf141 SMYD1 RAB27B TMEM267 SIAH2 RGL1 PTX3 RBBP5 HNRNPU TUT4 GREB1 UBR5 PHF20 ARHGEF7 APOOL PLAG1 ZNF117 TAF9B SETBP1 ZNF254 ZSCAN26 LMBRD2 BCL10 SYTL4 KCNV1 APAF1 HJV CRIM1 TTLL7 SLC2A12 TBC1D8B KIF3B RP2 SYNJ1 CLDN22 ZNF318 GALNT3 GOLGA8B ZNF552 CNPY4 LYPD6 NAA50 TAPT1 KCNS1 NEDD4 SPIRE1 ZBTB38 IL1R1 NUDT15 TRAPPC13 CCDC174 UCKL1 RPS23 RNF146 FSD1L DCUN1D1 KTI12 ANKH PTTG1IP COL24A1 FCHO2 CAMK2N1 PPTC7 TMEM9B ZNF326 RGS19 MTHFD2 TEX261 YWHAB ANAPC16 ATP6V1A ATG4A USP42 NTAQ1 H2AC11 TPK1 MAP4K4 NUDT21 TFAP2A TSHR CD46 GABBR2 ARHGEF35 SMG1 ZNF549 UBE2J1 SP100 BANK1 MED13 UQCR10 LDB3 TAX1BP1 KLHL27 PDE12 ST6GALNAC3 CUL3 UGT3A2 TRAIP DIPK2A HSFY2 VEZF1 PRPF38B DTL CCDC172 AQP4 XPC NBPF15 BCLAF1 PLCB4 NPC1 C8orf33 KIR2DL2 AUTS2 BHLHE40 CLEC7A CYTH1 WSB1 SCRN3 ABHD17B BTK ACTN2 CYP7B1 SYT4 VAT1 DCAF8L1 GOLGA8G PLCE1 PGCKA1 AMIGO2 TMEM38B HHIP MID1 FAM168B SPTY2D1 VPS13A KCTD9 PTPN18 SLC25A24 DAZL ATP10D ZNF623 SLC5A8 RDH11 PANK3 ATAD2B SLC26A4 EFCAB13 SGPP1 SENP7 LYVE1 HAUS3 ADAMDEC1 MASP1 KIF5C ALG13 RNF170 PAPSS1 SP2 AIDA FBXO33 CASP3 ALG10 ZNF606 DEPTOR CYP4V2 PM20D1 SH3YL1 INSIG1 DLG5 RASL10B JAZF1 CXADR USP54 EIF5A2 BPGM ABCA13 DAZ3 UBE4A ATRX EXTL2 SKA1 MRPL57 NSF MCU CEACAM7 SHROOM2 IRAG1 C5orf34 ANGPTL1 SGK3 KBTBD2 HILPDA FGL2 SAMD5 ABT1 IL7 ARID5B CD83 KLHL42 ZNF676 BBS1 RAB18 TNFSF11 ASCC3 ZNF440 SLC1A7 LSM12 CMTR2 SYVN1 RAB12 LEPROT EDEM3 C12orf76 FN1 EGFL6 NIPAL2 SOSTDC1 AMMECR1L SPAG1 ANLN PLSCR4 MATN2 B3GALT1 HTATIP2 PABPC1L2B SALL2 PLD5 CXCR2 CCDC141 HSPBAP1 BEX2 IGFBP3 PBOV1 RGS5 CEP170 OXNAD1 MYNN ADD3 CCDC181 USP8 DACT1 ERVFRD-1 NUP133 STK4 FAM135B MAGT1 LYPLA1 IKZF4 PTP4A1 VPS52 LAMA4 ZNF300 ARHGAP20 KLF9 ZSCAN9 SHROOM4 ZFP28 ADIG ZNF273 FRA10AC1 DLX6 STRN3 RPA4 DCAF12 LAMP2 BZW1 ZBTB6 PABPC1L2A ASH2L SRPK2 DERA CXCR6 RPS6KB1 ARF6 SLU7 WWP1 ARSB CDC42EP3 SPTLC3 NTF3 CLIC6 CCDC89 XKRX BBS10 USP37 PIGX CHRAC1 KCNH8 DNAL1 MLLT3 NALF1 NAPB ZNF551 NDUFS1 PLCL2 THRB SLC26A2 KRTAP24-1 RIGI PABIR2 JARID2 NUP188 WBP4 ZNF490 ELOVL4 MKX ZNF501 OGN SPART GTSE1 ZIC5 MFSD6 DCAF5 SLC8A1 FBXO30 DPYS PAK5 CCDC40 ABHD5 TDP2 ZNF195 SRSF6 MAN1A1 RTL9 YEATS2 MYT1L ZNRF3 PROM1 RPS6KA1 NCBP1 HTATSF1 MORC3 CD1D TGFBR2 DEPDC1 SSR3 PM20D2 ZNF275 RFXAP COL9A1 GINS1 PHAX WNT8B PARD6B IGSF9B VWCE PIGM HDIP1 NEUROD6 FAM107B NCOA5 C3orf70 BPTF GPM6A TMPRSS11E G3BP2 CNTN4 SLC40A1 RTN4IP1 ARMCX3 NEFL MAPK6 AJUBA BRCA2 GCSAM CXCL9 GCFC2 TMEM26 SCN3B PUM2 NEK2 CFAP91 ADRA2A MBNL3 PDE7B RSRC1 CLVS2 KLHL31 CSNK1A1 ENOX2 PCSK2 PPP2R1B NKAIN2 RUFY3 NCOA6 POLR1F COX11 METAP2 STK17B MIS18BP1 TNFRSF19 SYNC SLC35F1 DAZ4 HOXD1 MAGOHB VCF1 ROCK1 KATNAL2 DIP2A ZNF677 TRIM32 FSTL5 PCDH17 BRMS1L SEPTIN3 DAZ2 AGR2 ADAMTS17 RNGTT JAKMIP2 SLC24A1 MAN1C1 GMFB PTN LIMA1 KDR LUC7L2 EPB41L4B TMEM132D NHEJ1 GPR155 PACRGL SCARF1 RAB38 TMEM131L FTSJ1 RBMX2 CLDN2 RRM2 ERLIN2 VPS13C ISOC1 PHLPP2 ABCE1 LINGO2 TM2D2 CERT1 DCTN5 ZNF431 DLAT TRIM58 KLHL14 PCDHB9 OSGIN2 CLEC2B SLC39A10 WASHC5 RFX4 ZBTB11 GLYAT FPR3 PSTK

Column: 474632.f1.xlsx-Supplemental_Table_5-Unnamed_2
Genes (717): CBX1 FBXL18 ZNF365 STARD7 GGA3 STEAP2 ADCY1 COMMD9 GART DPY19L3 SLC39A3 PHACTR2 ATP2B4 PRKD3 PLIN5 IMMP2L TIGAR TRIM25 FAT4 SC5D FAM219B NF1 PFKFB2 EIF5AL1 DDX6 CD59 GSG1L USH2A AJUBA CC2D1B FHDC1 ABCB8 NMNAT1 SEC16A ZNF346 MSANTD2 ZNF320 ZNF813 NYNRIN ZNF665 RNF144B SKA3 POU2F3 SPN SERTAD2 ARNT2 MAP3K1 GPATCH8 CTSC CACUL1 POFUT1 ZNF208 KCTD16 TRIM60 SLC5A3 TYW3 DAGLA AK3 ANTXR1 GABBR1 EARS2 PNMA3 PRKCA RPGRIP1L ALDH9A1 ARB2A AMER3 AGTPBP1 RNF146 TMEM236 RTL10 TYW5 TRIOBP SLC2A13 GNA12 ZNF772 AGPAT5 GPAM TMEM52B ZNF618 DDX17 DNAJB1 PLEKHB2 DNAAF4 MBTD1 NEDD9 MAP9 ZKSCAN8 RUFY2 ZNF546 HACD2 ATP6V0A2 CTNND2 KDM2A GID8 NEBL ATP11C ZNF714 IGF1R CDK14 SNRK N4BP3 DIPK1A KIAA1191 GID4 HES2 ALDH5A1 SLC31A1 DCAF17 NUDT19 FAM20B PCBD2 MED21 CNOT6L RAPGEF5 BMPR2 PDZRN3 FAM120C SYNJ2 GABRB2 LRATD1 ZBTB44 COA5 ST8SIA1 LUC7L3 CABLES2 FGF12 CCNT2 SLC35F3 POLR3G CLEC2D CTTNBP2NL IRS2 GRB10 ZNF510 SLC1A4 PDPR R3HDM1 KATNBL1 BICD2 PLA2G4D RFWD3 PALM2AKAP2 PCM1 AGPAT4 RHOU CCSAP CDK19 POLDIP2 ANK3 ZC3H7B HMGB1 ZBTB6 SEPTIN6 ZNF681 NET1 TMEM242 DENND5B SHROOM4 SLC66A3 MACROD2 LYRM2 SLC38A12 PADI2 ZIC3 PRICKLE2 TMEM165 UBFD1 MRTFB TOPORS AFG2A SLC7A5 NFAM1 GJA3 PCYT1B NAV3 UBN1 CHD2 BACE1 YAP1 MTMR12 NUDT12 CLIC5 TIAL1 CD2AP ARSB STING1 CCDC14 PRKACB KLRD1 ZSCAN26 AFF4 USP31 RRAS2 HEPACAM TAF5L CFAP65 ICOS CDC42EP4 F9 CCPG1 OSTF1 SMC5 RNF141 RNMT TNFAIP1 RALGAPB CTC1 TMEM216 TET3 SH3PXD2B SLC6A13 PLAGL2 FGD6 MYO5B MTHFD1 ADARB1 PER3 BRWD3 GMFB GRIK3 PTAR1 GABRB3 COPS3 PRR3 TP53AIP1 CDH22 LPAR1 EDNRA IBA57 HAVCR2 TANC2 MOBP PURB PPA2 FHIP2A ITK CLTC COL4A3 ITGB8 NAPEPLD GNAI3 PAG1 CAB39 AADACL3 ATG14 PSRC1 IL17RD NUDT15 OPCML KBTBD8 TRIM62 MAP4K5 DCP2 UBN2 CD244 OAS3 PCYOX1 BMP8A CALHM5 KCNA1 TP53INP1 USP32 MTMR3 VPS13D PIGA PDGFRB SPNS3 HEMK2 LUZP2 ENTPD1 ATRN CTNS TVP23B HSBP1 CYP20A1 EIF4B GNL3L HBS1L SSX2IP SVEP1 PCSK2 DIRAS2 PDE1A SMC1A GPR26 ENAM USP6 KCNC2 UNC13C PITPNM2 FAXC WDR7 USP53 TENT4B SENP5 JMY TAF7L RAB3IP ATP8B2 MCCC1 ZNF181 ZNF672 MKLN1 ACVR2B ABRAXAS1 C1orf21 MRPL42 ESRRG FAM117B AGPAT1 TBC1D2B H2AJ DCAF4L2 CYLD MAGEF1 UNC45B ATM CYP1B1 GABPA KCTD20 ADAMTS18 RABGEF1 SMC4 IKBKE RAB22A ANKH JOSD1 CCDC174 LAGE3 SORT1 AKAP6 NEXMIF POLR2E PSMF1 PCDHGA7 CIAO1 MAPK1 TGFBR1 SH3TC2 UBE2L6 MAP3K2 ACVR2A RHAG SP1 SGCD IGFBP5 ARHGAP11A CCNC KIF1B PIGM CLCN5 VCPIP1 XK RGS18 EZH1 MORN4 PHC3 LGALSL CREBRF LZTS1 SYPL2 TRMT9B RSL1D1 POLR1F IPO9 UQCR10 MRRF VN1R1 GGA2 ESYT2 CNTN2 BNC2 IRF1 MRPS16 ZNF608 NUS1 WDR48 SCN1A KLF11 ANKRD28 CIMIP5 ZNF33A C1orf174 PGAP1 LNX2 RPGR NUDCD3 GOSR1 MON2 RBM12 TIMCC ATP6V1B2 NPAP1 JADE3 ITPKB SRGAP3 TMPPE SCN4B TENT5A TRAM2 RSRC2 ZBTB8A FAM168B FOXL1 RETREG2 MMP16 TMEM170B SAYSD1 CRIPTO SETD7 RPIA RNF7 PPP1R16B PDGFRA LONRF2 RIMS3 RAPH1 CMBL SSR1 SLC1A1 NELFE CD4 VAT1L MYO10 PARP16 SEC14L5 PWWP2A RETSAT CCDC28A ZNF148 SUDS3 ZNF37A NMT2 WDFY1 SLC24A4 FKTN IKZF1 KIAA0930 OLFML2A GBP6 C12orf76 RHOH PTPN21 CDC14B NRSN1 FAM114A2 ANKRD54 CARF NSD2 LRRC40 ZNF562 CALN1 MLH3 KIAA1549 PSD2 EFCAB14 SARM1 TPP1 ZNF445 CXCL2 GALNT14 DENND4C USB1 ROR2 SEPHS1 WNK1 WFDC8 CLEC17A KIDINS220 SLC6A20 NOTCH2 SLC7A6 ACOX1 SPPL2B CALM1 C1orf50 HDLBP CRTC1 NAV1 H2AZ2 ABCB10 SLC30A8 ZBTB38 ATF7IP2 PSEN1 NSFL1C SLC1A2 FLI1 ERBB4 C6orf118 ZSCAN29 GARNL3 CEMIP UACA SNX9 SLC38A7 HYCC2 OTUB2 ZBTB4 TNFSF9 NECAP2 ZBTB39 ERMP1 DCTN5 SNX18 JADE2 SH3RF3 PXYLP1 DNAJC13 HHAT NRIP1 MTX3 ADIPOR2 SHISAL1 POU2AF1 EDEM1 NIPA1 ENOX2 RPP30 CRKL TFRC KRAS GNB1 KIF3A PLXNA4 SCN2B SLC16A6 F5 ZBTB47 HSF5 ARHGEF37 DNAJC21 SLC7A11 FAM133A HAUS6 ARHGAP35 IQCJ CELF2 IFNW1 ZFYVE26 ST8SIA3 PTEN PEAR1 DYRK2 MFN1 C5orf22 UBA52 RUSC1 ARPC5 WSB2 TLN2 LRP6 RAB36 RPL27A KBTBD11 PXK GHITM AARS2 FYB1 EDARADD BEND4 ASAP2 ZNF639 SYF2 C17orf58 CETN1 AHCYL2 ABL2 GNAO1 LRRC2 RMDN1 TMEM231 SYNJ2BP TMEM248 FOXL2NB HEYL BICRAL SEMA4F GREB1 RHBDL3 MRPS18B ADAMTS19 ENDOD1 LANCL2 MYO18B SAXO2 ARHGAP29 BTRC SREK1IP1 HS6ST3 TCF21 AREL1 EML4 CD47 MACC1 TMEM26 ST8SIA4 BDP1 PGPEP1 MYLK3 RRP1B TGOLN2 CGNL1 TADA3 ARIH2 CYB561 SLC35B4 PALMD NUDT21 ZC3H11A SLC26A2 PGGT1B DPY19L1 CDC42SE2 ZBTB40 TMEM181 TCAIM HUNK OTUD3 ATXN1 GUF1 GRK3 SUPT4H1 ZYG11B IGF2BP1 HM13 HOXC6 EOMES GAS1 PLEKHA2 PSME3 RGMA ATG5 CALHM1 ESS2 DNAAF10 WSCD1 OXGR1 C3orf62 ZNF71 CHTF8 AMOTL1 RSAD1 RUBCN CCNY CAMKV SAPCD2 DELE1 GUCD1 UBXN10 SSH2 MAP3K3 CREB5 RNF138 SS18L1 DDAH1 MSN WIPI2 RIBC1 TBC1D20 DENND11 FRAS1 PTGER3 ELMO2 CCDC186 PAFAH2 IGSF3 FKBP9 KLK10 CEP41 ZC3H6 DNAJC24 HLCS COX11 CPSF6 TAB3 SF3A1 PPP1R12B EIF2S1 ANKRD36B MCPH1 SLFN13 GAS7 RTF1 PIP4K2B NATD1 NEU3 LPCAT1 TMEM135 NPAS4 APPL1 CSNK1G1 ZNF322 TMEM39A ARFIP1 YPEL1 ZDBF2 ZNF91 TTC22 TMEM121B GNB4 THNSL1 TFAP2B ABI2 DLG1 MTHFR KCNA7 AIMP2 YAF2 CLIC1 MEAK7 NXNL2 CLEC10A STXBP5L ERBIN ING1

Column: 474632.f1.xlsx-Supplemental_Table_5-Unnamed_3
Genes (659): IPCEF1 TIFA SLC5A7 FLT3 MTURN PNKD CD300LF SORT1 CISD2 PPP2R5D HS6ST3 PAK2 CLINT1 SETD7 MOBP TIMP3 IBA57 GXYLT1 PAX5 ULK2 ZNF208 SGTB TIAM2 AMER3 TGIF2 GM2A PPIP5K1 SWT1 ASB4 UBE2K CD300LG OPALIN PAFAH2 TREML2 UNC5D COX19 CHST6 NINJ1 PSD3 CCDC137 CYP19A1 L3MBTL1 CCDC68 SLC6A20 C1orf198 ASB1 TP53RK KY GPR26 EIF2S1 CEP170B ARNT2 KIF1B CHD2 ITGAV TNFRSF10D PLCE1 WSCD2 SLC16A1 LRIT2 CENPN TGM4 TP63 PGAP6 LEFTY2 ALPK3 ADCY1 CNOT6L OBI1 TGFBR3 SPATS2L SYNPO2 FGA SRRM4 FMNL3 ATP10D TNFRSF9 TTLL10 SLAMF8 SLC35E2B BMP7 PTPN11 LRRC32 SWAP70 CD79A DOCK3 DAZ4 THOC2 LTO1 HDIP1 ZNF169 SLC9A2 BSDC1 TLN2 UBL3 DYNC1I1 ZC3H12B GREM1 HECTD4 TFAP2C MTMR3 SH3PXD2B LPGAT1 ENTPD1 ACSS2 SLAMF7 ABITRAM STX6 OLFML2A RNF169 SLC5A12 MAPK1IP1L SLC8A1 DTX4 LRRC58 STRADA NIPA1 RPP30 DAZL TRIL CCT5 HIP1 DIP2B KCNA1 CNR1 CCNL2 NRIP1 ACOX1 SYT11 SBK1 GOLGA1 PLGLB1 CCDC69 PACS2 PYGB TMEM64 NDRG3 STK24 COASY ZC3HAV1 UNC119B RAB22A PDPR SPRY3 USP30 DCLK1 NECAB1 LRRTM3 PRKX ANKS6 SERPINB9 NIPAL1 MRPS18A ANKH MAPK14 AMER1 ORMDL1 CHP2 GDF6 REM2 RAB3IP ZSCAN22 YOD1 GBP6 PHLDA1 SH3TC2 WDR82 ABHD2 CXCL8 PTHLH ERICH3 C4orf46 ICAM1 DTD2 IL1RN GOSR1 PXYLP1 ALAD MRPL49 SLC31A1 CPPED1 IKZF2 PEG10 SLC12A8 IL5 ONECUT2 C17orf58 KLHL42 ATPAF1 HKDC1 TRAPPC8 ARID3B LRRC15 ZNF749 MYLK4 SELPLG FUT1 PLXNA4 CLDN2 SOBP F5 OTUD3 TMEM121B MTRF1 ARLN MARK4 ITPRIPL2 PLOD2 TIGIT TBC1D25 STXBP5L GRIK3 KRTAP10-5 NATD1 SCN9A RMDN1 SLC5A9 C12orf43 RAX PHC3 SLC5A6 CTDSPL ST6GALNAC3 KCNJ5 DIPK1A NSL1 EHHADH PPIL2 SLCO4C1 GALNT13 IL12B MAP4 MMP24 ARHGEF3 SLC4A9 SYT6 UROC1 MAN1A2 SIX4 TSEN15 PRKAA2 SLC7A6 TNR SLC36A2 RBM19 GPM6A SLC1A7 F2R SHROOM2 TAPBP PEAK1 ARL10 PGAP1 ZNF280B TECPR2 NRP2 NIN B3GAT1 SPAST RALGPS1 CDKN2A PDE11A HDAC4 VAX1 EMCN PTEN SLC25A34 CHST12 ST6GAL1 ZNF655 TMCC1 RHPN2 LYVE1 KLRK1 ADGRG6 SNAP23 PNMA3 KIAA0513 TMEM127 CYP2U1 ROR1 NFIX ZNF423 PAF1 MAPKBP1 DNAJB1 UNC13B GNG7 SPATA33 KCNA7 ZNF704 AADACL3 PLAG1 NFAM1 MYORG NUFIP2 PLEKHG4B NEUROD1 RTL10 ZSWIM7 TSPAN31 YME1L1 TVP23B ZNF436 DENND11 EPB41 SLC2A6 HDGF MAP6D1 SLC17A5 ZNF517 TTC31 DYDC2 UBR5 ZNFX1 FBXO38 USF3 LPO NOAZFP RCAN1 PTGIS ASAP1 JRK PDE4B PROSER3 DCLK3 RGL2 C2CD2 MAK PPP1R16B TRPM1 CYCS LEMD3 PALM2AKAP2 VPS41 AMPD3 HMGB1 TRIM58 MKI67 FLYWCH1 SLC16A3 CDT1 ST8SIA3 CITED2 SIRT5 CBFA2T2 ITGAL PMP2 PLA2G4C DNAJC30 SNX1 SNX19 ZNF500 HAND2 CD1E RYBP TMTC2 N4BP1 LDLRAD4 CFAP74 CCDC149 CDCP1 ELF1 NOTCH4 ARHGAP31 LRATD2 GOSR2 RECQL5 SPTA1 SNCB HOXB4 ELFN2 POLR2E TMEM94 G6PC1 CD1D RAC2 SHANK2 ZNF785 LONRF2 KCTD16 GLDN RAB6B CIT SS18L1 INO80D PLGLB2 TMPO ADAMTS6 CEP85 NAPB SRXN1 CALU HNF4A NCAM1 PHETA2 ZC3H7B ERCC6L2 RASGRP1 SLC6A12 MYOZ3 MATCAP2 DDIT4L KSR2 PPIL6 GNG2 SFRP1 NF2 LIN28A PHLPP2 MNT CEP350 PTPRT SIRT3 SLC7A11 CHRAC1 ACACB TCHH UGGT1 SLC23A1 SIAE CD86 H2AJ WSB2 KDM5A FAM168B MLEC IRAK4 MRPS26 SECISBP2L F11R FDX1 OGFOD2 SH2B3 CD46 KRTAP4-12 CCR5 PLPPR5 FUT9 SGCB EEF2K FSTL4 ARHGAP27 TNK1 MORN4 CNP NUTM2D DFFB PIK3C2B TRIT1 TMED10 ASH1L RBFOX1 SH3PXD2A GATAD2A ACVR1C DLGAP2 MAFG MAGEB4 DAZ3 INMT VDR UAP1L1 CCDC93 GATAD1 TRIM7 UQCRB TLR2 HAUS5 CASP10 IKZF4 CAPN5 SHISAL1 ACTMAP HS2ST1 KLHDC10 CLEC2D SHROOM4 ZNF365 ATF7IP2 SCML1 GLYR1 UNC45B PPP1R12B CRAMP1 OPA3 SMC1A PCP4L1 PDE4D NEXMIF TACC1 ATP10B MYO6 TECPR1 COLQ MEGF9 ZNF322 LRP6 OPHN1 MAP3K20 ZFYVE1 FBXW2 ATM FAXC SCAMP4 KLHL30 ENTHD1 APAF1 IPO9 ZBTB7C MYOM3 NSD2 RASL11B WDR73 ZKSCAN8 GEMIN8 ANGEL1 FAM219B SCUBE3 FLI1 PSMD9 BCAP29 GPRIN2 CACNA1I PCYT1B EPG5 PRKD3 JMJD6 FBXO10 DSG3 PRKCA PADI1 RUFY2 NEUROD4 MED18 VGLL3 TMEM132D DNAJB12 DAPL1 SGCD IYD SLC5A5 PILRA HSPA12A IFNLR1 TMEM97 TRAK2 GABRA4 CD74 ZNF518B OPN5 AHCYL2 KCNMA1 INCENP DNAJB6 STK40 ATP6V1B2 LRRK2 FAM86B1 SH3GLB1 IFI44L TAT LHFPL6 CLDN12 TRIM44 RBM8A TRIM32 TMEM260 SPPL2B DSC2 DTWD2 TRIM67 GABBR2 IL22RA1 SLC5A3 NKAIN1 YTHDC1 FOXL2NB EPB41L5 DNAJC24 WASF2 PAPPA TP53INP1 TRIB1 ANKFY1 PEX5 CLDN11 MED1 C16orf54 HSD17B12 MEIS2 ANKRD40 SLC30A2 ST8SIA2 ZNF629 SLC38A12 CYLD SLC7A2 CDKL4 SAPCD2 TMEM132B STAT5B SERTAD2 APOLD1 C8orf33 ATCAY PRKAG3 FMO2 ATG4A GZF1 LUC7L3 GP6 FBXO9 ERI1 GPC6 APOBEC3F AAK1 CHRNA4 RAB11FIP4 NTRK2 SEMA3C PHF13 PHKA1 CTC1 GPATCH8 NUDCD3 OAS3 GJA1 SCIN RNF123 SOX12 TAP2 HEMK2 HNRNPA3 DDB2 CFAP91 TMEM184A UBE2G2 GABPB2 KLF17 PRRC2B DLX3 POLI C1orf21 OTUB2 PGM2 DBT THNSL1 SLC39A3 XRRA1 GNB1 PTCHD1 LCK BACH2 ZNF70 PATE2 ERI2 PGCKA1 MMGT1

Column: 474632.f1.xlsx-Supplemental_Table_5-Unnamed_4
Genes (907): ZNHIT6 SLC25A2 SEPTIN8 PML GABRP ATP6V1B2 PARD6G TRPV3 FBXW2 RBM27 TBC1D22B SLFN13 ZC3H7B SMC1A CEP44 ERG ZNF562 KIAA1755 EFHC1 ZNF621 CARD8 DBT LTBP2 SCN3A SNX1 BPY2 P4HB NLRC3 KBTBD11 DOCK3 IRF4 KBTBD12 ZNF280C ARL13A GNAI3 MRPL30 PDHA1 PRICKLE2 EIF1AX ZNF470 SUMF1 TP63 CD3G TMEM127 KIAA0930 NSD1 GBP4 SS18L2 KLK7 PER2 CYP4V2 HUS1 OSBP2 EIF2A TAB1 RRP15 SNX20 ADCY7 MME MS4A6A GNL3L L2HGDH COG6 CYCS NDST1 CLTRN LCA5 BMF CEMIP2 FOXJ3 AGR2 TUB RIMS2 IKZF4 SPICE1 NFAM1 HMGCR THUMPD3 VANGL2 NR2C2 TMEM209 ZNF100 MOB3C INSYN2A KIF3A TRIM36 ABHD2 PRR3 SLC38A1 CEP350 SLU7 SENP8 DCAF7 TMEM184A FAIM2 LIN7C ABITRAM PCSK2 MAP3K7CL SPDYE3 WDR11 IFT22 TIMM8A POFUT1 KIAA1549 M6PR SFMBT2 KANSL3 HEG1 UBE2K SENP7 FDX1 EPB41 SAP30BP MAGT1 ITGB2 SMURF1 EIF5A2 FBXL18 LRRC19 CSNK1G1 DCP1A PIK3C2G CPSF2 TMEM231 ZNF215 GABRG1 CYP2S1 ANKRD45 FTO PSMD9 GINS3 SLC7A1 ATAD3C DNAJC5 SLC68A1 IL6R GABRA4 PLA1A TYSND1 ZNF43 CAMKK2 LCOR RB1CC1 CETN1 TMEM184C SPIRE2 PVR ZNF793 H2AC11 PARD6B CTSS IL1RAP RHBDL3 STK10 YLPM1 RTP1 GIMAP8 TAT ADGRG2 RBM15B CC2D1B TULP4 AFF4 NXT2 TPPP CRADD DCAF17 PPP1R15B TMEM192 ZC3HAV1 ID4 ABHD17B MYOZ3 ZC3H6 HEMK2 HAS3 ZNF532 F7 ZNF135 ABL2 SAPCD2 BLOC1S5 PRELP LDB3 MTM1 SLC5A3 LONRF2 FOXL2NB MMS22L PAGR1 CCDC59 SLC35E1 CPLANE1 CAPRIN1 THRB EXOC8 NOM1 CEP170 RNF125 GAB2 ZNF595 CADM1 PLAGL2 PCDHB16 MGAT4A PTPN2 NEK5 FCAR SLC7A11 UAP1 RBPMS KCTD18 KRABD4 FAM111A CALHM1 FGFBP3 STK4 SNX9 EDEM1 CDCP1 PALM2AKAP2 SP4 IRAK2 ARAP2 NSL1 GOPC C3orf18 SHISAL1 ATP5PB CNOT6 RUFY3 FRMD8 CRLF3 PJA2 FCMR SLC35F6 GOLGA3 UBR7 ZNF69 SYNGR1 PTPRT MS4A10 PTGDR2 DOK5 HSD3B7 APPL1 CCDC127 ZNRF3 DEDD TPCN2 ZRANB2 TTC33 LIF HGSNAT ARHGEF9 HERC6 BPNT2 DENND6A DTX3L ARHGAP12 GGT6 ONECUT2 SLC30A7 POLH CYP2W1 TRMT5 FCGR3B PROM2 ELL MDGA1 TTYH3 WDR26 FCGR3A F2RL3 GPR107 TRIM13 MYO5B TRA2B HUNK LYRM7 SNX18 CCNB3 TSLP GABPB2 MIDEAS PRRC2B NFKBIZ PNO1 ZNF492 ZDHHC22 UNC80 SLC1A4 DNAI4 CNTFR DCDC2 TMTC1 TTC12 SLC30A2 CTDSPL SHISA2 SLC25A43 NSG2 VDR CCPG1 GOLPH3L NKTR CDC6 ARPC1A PLSCR4 PGCKA1 ACAD11 NDUFV3 GK5 IL10RA RYBP TENT5C AP4E1 PACS2 PLD6 WHAMM ABTB3 RAB22A FKBP5 E2F7 LANCL3 PAQR5 GJA5 HRH4 ATM GGA2 PKP1 SENP5 CAMLG RGS6 EXOSC6 RNF8 ZNF491 TBX10 IKBIP PNMA3 TINAGL1 ZNF618 CCDC8 SERP1 SGCD BAALC TCTN2 PMP2 SORT1 SLC7A6 SEL1L YWHAG TNFRSF9 UCN2 CNP NRL LRATD2 AASDHPPT GAS7 CDHR4 LZTS1 ANGEL2 ARMH3 BCL2 HP1BP3 DRAM1 HES2 ADAT2 KANK4 CHM NANOS2 RPS29 RRM2 PRAMEF14 ADD2 SORCS1 RNF182 HS2ST1 OPHN1 CBL APOL6 PSMD5 FAM20B PLA2G2D CBFB C16orf54 XIAP CYB5D1 UTP15 CSAG1 FOXJ2 AFG2A ADAMTS4 GRIK3 SH3D19 SETD7 C6orf89 TPM3 SNAPC3 POGLUT3 IGSF9B SEC62 MLEC PARP11 ZNF273 ATRX PIGR ITPRIPL2 LGALSL STAT3 PTPRB SPRY4 ARHGAP35 ABCA1 CLN8 UBN1 SMIM12 ARSK DSCAM PPIL2 VGLL3 STARD5 KPNA6 S100A7A CHRNA3 IGF1R MRTFA ANKRD1 PCLO PSTPIP2 SLC38A2 PRND GUF1 KHNYN HMGN2 KIAA0319 IFIT2 ZNF83 RPS23 KNCN ANKRD6 COX19 MSS51 COMMD6 TMED5 APAF1 WDR5B RAP2A MCPH1 MS4A7 PRKX CR1 PNMA2 TMCC1 TRMT2B SH3TC2 SH2B3 THUMPD1 RAB35 ULK3 HLA-E YOD1 GRIK1 RNGTT ZDHHC17 DNALI1 RHD RAD1 ATRNL1 SPATS2L CRTAC1 ADGRG3 EZH1 MAP1LC3C S1PR2 IGF2 NF1 GOSR1 ZNF681 DUSP19 TIMM50 EEF1AKMT3 NET1 HBS1L DCAF4L1 GMEB2 WWC3 KANSL1L KSR2 TNFRSF10D FKBP9 FCF1 ZC3H12C AGMAT OLFML2A CDIP1 TATDN3 AGGF1 STX17 ZNF689 TGOLN2 EPG5 APOF SPRY3 POLR1B XRCC2 NPHP3 MMP14 SKA2 SLITRK2 PLCD3 SCNN1G ZBTB6 FZD4 ZBTB41 AXL CILK1 PAICS PRUNE1 ABCB8 WDR5 KHDC4 MICB ZBTB24 ZBTB40 MCC MDM2 BNIP2 HAVCR2 ARSD APPBP2 SETX ZBTB8A RNF169 MYORG STAT2 FREM2 SERTAD2 RPL37 BMP6 NEGR1 CA5B SNX27 LHX6 RCSD1 DDX52 TMEM213 CMPK1 LURAP1 FAM219B DFFB SAXO2 PRKAA2 SPG7 TRAPPC8 G6PC1 NT5C1B PPP3R2 WIPF3 FAHD1 IL5RA MED17 PNPO C1QTNF7 KCNA1 ERI2 CLEC2B NUDCD3 TAF8 CAVIN2 TFPI ITGA2 ADGRF1 ZNF445 PXMP4 ZNF202 NSD2 POPDC2 WDR55 SCN3B TRPC6 GLS TNFSF4 RASD2 CAV1 ITCH IRAG1 PEA15 ACSL6 C1orf115 SRGN PER3 SNAP23 PRKCE PSD4 CRISP1 PAQR8 DLGAP2 MUC20 C1orf116 AAK1 PKNOX1 TMT1A HTR7 TNFRSF11B WAPL USP24 CHST6 VPS41 DYNC1LI2 MDM4 PLEKHH1 JRK SLC35D4 MPI TNFAIP2 PSD3 TFAP2B XXYLT1 SPART UTP14A CDC14A TMEM53 ST7L ENPP1 AFF2 PHF20 ACOX1 COX20 TRAM1 FCRL1 MYO10 SLC39A3 ANKRD52 FOXO3 LSM14B SLC66A3 PLXDC1 MAP9 CLEC5A PLXNA2 CBFA2T2 VPS13D PLEKHA2 DNAJB7 CCDC69 LRRC20 VPS4A NPTX1 NUAK2 TRAPPC13 SLC43A3 PLPP6 NMT2 RAPH1 ARL1 LYRM2 RBSN WNK3 ZNF626 SPN SIGLEC11 CIITA PGAP1 DRP2 ZHX3 CYP27C1 JKAMP PPFIBP1 PCMTD1 PHLPP2 MPP7 DNAL4 BLOC1S4 FBXO10 MAT1A PRKCI ALG10B HHAT B3GNT5 ZC3H12B TRNT1 SMPD3 UBA52 ATP1A2 PTPN4 ENOX2 MON2 CCDC125 ADCY1 CSDE1 VNN1 GPR4 APOLD1 LARP1B BAG1 PRMT2IP ZNF578 CDH1 RBM12B SIX4 GCM1 ZNF557 ADIPOQ SLC12A8 CCM2L PCSK9 AKAP13 ZSCAN22 SETD5 NUFIP2 KDM5A PUM2 PDXK AADACL3 ICE2 SLC12A2 SLC26A2 TRIB1 XYLT1 PDCL CRX FUT1 OR7D2 ZNF704 PLA2G3 YIPF5 SOX7 ZNF81 IL11 TGFBR1 PDGFRA EPHA4 SLAMF8 ACOXL CYBC1 ZNF280B IVD ATP6V0D2 PRKCA DAG1 CENPN HTT TMEM119 CNTF POLR2E ENAH COPS7B ARHGEF26 PGPEP1 SLC7A2 ACVRL1 TRIM25 MAGEC2 ENTPD1 PYGB UBN2 NIBAN1 HMGXB4 MYBL1 DAPK2 ACTBL2 ZFP14 GPSM3 USP9X FGD6 DENND5B ANKLE2 TRAPPC2 SMIM7 TFRC RAB3IP SVOP ANKH HNRNPK FIGN ZNF488 AMER3 ACVR2A COL4A4 BRINP2 PLPPR5 MKRN2 SMARCC1 FNDC3B MESD TFCP2L1 CERS3 MYO1B RPL28 MBLAC2 BLOC1S2 UNC45B NTN1 IYD IBA57 CYP20A1 TRIOBP CORO2B TMEM97 TMEM268 C9orf40 PDZD8 RS1 ZNF454 TPMT PLCXD2 TIPRL LYSMD3 CREBL2 SERBP1 STAC MRM1 CXCR2 ZNF517 SACK1H RFPL3 DZIP1L TTLL5 ICA1L RABEP1 ABCC3 FABP2 ADAMTS1 VPS26C GJC1 SSR1 RMI1 SKA1 ASAP3 WASHC2A RAB37 SLC30A4 MAP4 PRAMEF13 SLC30A8 SDR42E1 CMTM6 HLA-DOA FAM131C FNIP2 MRPL22 KCNJ6 CRTC1 PGBD2 H6PD SEPTIN10 ACBD7 GPR26 RPL27A NLRP1 GIMAP6 GPR155 BAG5 ZNF527 MPL SERAC1 ZNF510 ARMH4 PPEF2 MOB3B SLC12A6 CSGALNACT1 DLG5 NHS CPA4 ZSCAN1 L3MBTL3 PDE11A MAN1A2 RAB36 PTCD3 TEAD1 CEP63 RAB4A CLCC1 SHANK3 CEP126 FAM241A NAA60 WSB2 CXCL3 SUFU CDC42SE1 IRAK4 AMER1 SUMF2 SPIRE1 GATA3 SLC25A45 ABHD6 PIK3R3 SLAMF7 CROT FBXO45 SLC5A5 AMOTL1 SYN2 PAPPA SPTBN1 F11R RAB11FIP4 TMEM245 MINAR1 GCFC2 MOG

Column: JBB2011-474632.nxml--miRNA
Caption: showing the expected direction of differential expression (i.e., anticorrelated mRNA expression to miRNA expression) (**Table 4**)  Differentially expressed mRNA targets for the four identified miRNAsMK-0457 (Aurora kinase inhibitor)EIF2S1NUP188ELAC1DACT1CYP7B1RPA4GAR1UCKL1IL7ABCE1CASP3WBP4KLF9ACTN2GPM6ALSM12PRKCAADAT1PBRM1SP2TRAIPMAGOHB
Genes (31): GNL3L RBM15B M6PR KPNA6 SS18L2 RYBP FOXJ2 BNIP2 OLFML2A PPFIBP1 RMI1 NKTR MKRN2 CSDE1 PEA15 MMP14 APOLD1 FGD6 RAD1 MAP4 SENP5 CDC6 CBL CTDSPL PARD6B CMTM6 ZNF532 UBE2K NSD2 MME MYO10

Column: JBB2011-474632.nxml--10b
Genes (30): CLEC2D SEMA3C DSC2 RAB22A HS2ST1 STK24 YME1L1 VDR UBR5 ANGEL1 CHP2 HIP1 RAC2 PTGIS RPP30 SERTAD2 SLC16A3 GM2A SMARCC1 EIF2S1 TFAP2C OLFML2A FBXW2 TP63 PRKD3 ADGRG6 MAN1A2 TRIM32 MEIS2 TGIF2

Column: JBB2011-474632.nxml--328
Genes (10): NUDT15 RPP30 CLEC2D WDR48 SLC16A1 PTPN21 NECAP2 MRPS16 RRP1B EIF4B

Column: JBB2011-474632.nxml--193b
Genes (37): PHC3 RTF1 BTRC UBA52 AGPAT4 CCDC28A JADE2 SYF2 ARIH2 SSX2IP ZNF510 CYLD RNMT TMEM231 SMC5 GOSR1 ZBTB39 PSME3 SEC16A AGTPBP1 PRKD3 KATNBL1 RRP1B GREB1 CCNT2 FKTN IKZF1 EZH1 WDR48 NMT2 ADARB1 ANKH GPATCH8 RAB36 OLFML2A KBTBD11 GABBR1

Column: JBB2011-474632.nxml--193b_1
Genes (22): ADAT1 RPA4 EIF2S1 CASP3 ACTN2 MAGOHB PBRM1 TRAIP WBP4 SP2 IL7 ELAC1 KLF9 GAR1 DACT1 LSM12 PRKCA CYP7B1 UCKL1 ABCE1 GPM6A NUP188
